Paper: PMC12048633
Gene lists read by software from the paper's tables and supplementary files (Rummagene). Names were converted to human gene symbols, whatever the organism studied; row order is not kept.

Column: 41467_2025_59362_MOESM1_ESM.pdf-0-ARMH1
Genes (31): CCDC88A, CCNB1IP1, CHD4, DDIT3, DDX3X, DUSP10, EIF2AK2, EIF5, FAM53C, FXR1, GOLGB1, GTF2I, HACD1, ITGAE, MED13L, MYB, MYL6B, PAN3, PCM1, PLIN2, POLR2A, PRPF40A, RB1CC1, SLC25A36, SLC38A2, SMIM3, STT3B, SYNCRIP, TAF1D, VDAC2, ZNF326

Column: 41467_2025_59362_MOESM1_ESM.pdf-0-NUFIP2
Genes (8): ERG, GNA15, H3-3A, NECTIN2, PLIN3, PMAIP1, RUNX1, ZNF207

Column: 41467_2025_59362_MOESM1_ESM.pdf-1-Unnamed_0
Genes (26): ARMH1, CCDC88A, CCNB1IP1, DDIT3, DUSP10, ERG, FXR1, GNA15, GOLGB1, HACD1, ITGAE, MYB, MYL6B, NECTIN2, PAN3, PCM1, PLIN2, PMAIP1, RUNX1, SLC25A36, SLC38A2, SMIM3, STT3B, SYNCRIP, TAF1D, ZNF326

Column: 41467_2025_59362_MOESM1_ESM.pdf-3-M1-Macrophage
Genes (14): CD74, CD86, CSTA, FCN1, HLA-DPA1, IL1B, LYZ, MNDA, S100A12, S100A8, S100A9, TNF, TYROBP, VCAN

Column: 41467_2025_59362_MOESM1_ESM.pdf-3-M2-Macrophage
Genes (13): ARG1, C5AR1, CD163, CD5L, CPVL, CTSB, IL10, LIPA, MAF, MARCO, MRC1, MST1R, VMO1

Column: 41467_2025_59362_MOESM1_ESM.pdf-18-DDX3X
Genes (8): DDIT3, HACD1, MED13L, PAN3, PCM1, PLIN2, RB1CC1, TAF1D

Column: 41467_2025_59362_MOESM1_ESM.pdf-20-Unnamed_1
Genes (7): CCDC88A, EIF2AK2, FXR1, GOLGB1, PRPF40A, SLC25A36, STT3B

Column: 41467_2025_59362_MOESM1_ESM.pdf-21-TAF1D; 41467_2025_59362_MOESM1_ESM.pdf-22-TAF1D; 41467_2025_59362_MOESM1_ESM.pdf-27-TAF1D
Genes (8): CCDC88A, CCNB1IP1, GNA15, HACD1, MYB, MYL6B, PAN3, SYNCRIP

Column: 41467_2025_59362_MOESM1_ESM.pdf-64-Unnamed_2
Genes (11): CCDC88A, CCNB1IP1, CD34, HACD1, MEIS1, MPO, MYB, MYL6B, PAN3, SYNCRIP, TAF1D

Column: 41467_2025_59362_MOESM1_ESM.pdf-90-AZU1_PYAH118
Genes (8): CD14, CD19, CD3D, CD3E, CD68, FCER1G, HBB, HBD

Column: 41467_2025_59362_MOESM1_ESM.pdf-90-Unnamed_4
Genes (8): CD14, CD19, CD3D, CD68, FCER1G, HBB, HBD, MZB1

Column: 41467_2025_59362_MOESM1_ESM.pdf-90-MZB1
Genes (10): CCL5, CD14, CD3D, CD3E, CD68, FCER1G, GZMB, HBB, HBD, KLRB1

Column: 41467_2025_59362_MOESM1_ESM.pdf-93-Unnamed_1
Genes (12): AZU1, CCL5, CD14, CD19, CD3D, CD3E, CD68, CD79A, FCER1G, HBD, KLRB1, MZB1

Column: 41467_2025_59362_MOESM1_ESM.pdf-93-Unnamed_2
Genes (12): CCL5, CD14, CD19, CD3D, CD3E, CD68, FCER1G, GZMB, HBB, HBD, KLRB1, MZB1

Column: 41467_2025_59362_MOESM1_ESM.pdf-93-CD79A
Genes (11): CCL5, CD14, CD3D, CD3E, CD68, FCER1G, GZMB, HBB, HBD, KLRB1, MZB1

Column: 41467_2025_59362_MOESM4_ESM.xlsx-S_Data_1-SRSF10
Genes (92): ADA, AMD1, ANKRD28, ARMH1, CCDC88A, CCNB1IP1, CDK6, CHD4, CLEC11A, COX6A1, DDAH2, DDIT3, DDT, DDX3X, DNAJA1, DNAJB6, DUSP10, EIF2AK2, EIF3A, EIF4G2, EIF5, ERG, FABP5, FAM53C, FXR1, GAPDH, GNA15, GOLGB1, GTF2I, GUCY1A1, H1-0, H1-10, H2AZ1, H2AZ2, H3-3A, HACD1, HMGN1, HNRNPC, HSP90AA1, HSP90AB1, HSPA5, IER2, ILF2, ITGAE, LDHA, LSM7, MACROH2A1, MARCKSL1, MED13L, MYB, MYL6B, NECTIN2, NME1, NUCLEOLIN, NUFIP2, PAN3, PCM1, PLIN2, PLIN3, PMAIP1, PNN, POLR2A, PRPF40A, PSMA1, PTMA, RB1CC1, RSL24D1, RTN4, RUNX1, SET, SF3B6, SLC25A36, SLC38A2, SMIM3, SNRPD1, SOX4, SRP72, STMN1, STT3B, SYNCRIP, TAF1D, TPM4, TRA2B, TUBA1A, TUBB4B, TXN, VDAC2, XBP1, YBX1, YWHAE, ZNF207, ZNF326

Column: 41467_2025_59362_MOESM4_ESM.xlsx-S_Data_2-GENE
Genes (119): ACKR5, ADAM28, ADGRG1, ALDH1A1, ALOX5, ALOX5AP, ANGPT2, ANGPTL4, ANXA1, APLNR, APOC1, APOE, AREG, AVP, AZU1, BACE2, BEX1, BEX2, BST2, CAVIN1, CCL3, CD14, CD52, CD79A, CD79B, CDH5, CEBPB, CFD, CLC, CLDN5, CLEC4M, CLEC9A, CNRIP1, COL4A1, COL4A2, CPA3, CRHBP, CSF1R, CSF2RB, CST7, CTSG, CXCL3, CXCL8, DNASE1L3, DNTT, EBF1, ECM1, ECSCR, ELANE, EPOR, EPX, EXD3, FCN3, FEZ1, FGF23, GNAI1, GP9, GRAP2, GUCY1A1, HDC, HLF, HMGA2, HOPX, HOXB2, HPGD, HPGDS, ICA1, ID1, IGFBP4, IL18, IL33R, IL5RA, JAML, KDR, KLF1, KLF2, LMO4, LTB, LYVE1, MAFF, MDK, MECOM, MEIS2, MLLT3, MMRN2, MPIG6B, MPO, MS4A3, MSRB3, NLK, NPR3, NR2F2, NRIP1, NTS, OIT3, PCBD1, PF4, PLAAT4, PLIN2, PLPP3, PRG2, PRTN3, RBP1, RBPMS, RGS10, RHEX, S100A16, SELP, SLC18A2, SLC45A3, STAB2, TCIM, TFR2, TM4SF18, TNFSF10, VPREB1, VPREB3, VWF, WWTR1
